Paper: PMC6380278
Source: Rummagene, which extracts columns of genes from supplementary tables. Genes are given as human symbols even where the study used another organism, and not in the table's order.

Column: supp_066902.118_Supplemental_Table_S4.xlsx-Sheet1-gene
Caption: Supplemental Material
Genes (8): WHR1 FBXW8 TLR6 HPSE TMEM63A PANK2 ELF5 USP47

Column: supp_066902.118_Supplemental_Table_S1.xlsx-Edited_Sites-gene
Caption: Supplemental Material
Genes (599): MOCS1 ADAT2 OTUB1 TSPO SMAD1 ARMC10 CD58 AKAP8L VDR SLC37A1 LRCH4 SUCO SAMM50 TBC1D9B ATF5 TMEM63A TBC1D32 PCMTD1 SLC25A38 ARMC7 CROCC MPND CAMLG RAB3IP TMEM132A ZFYVE27 TSPAN15 RNF149 TPMT TAX1BP1 PPIL2 FECH SLC44A3 UNC50 TINAGL1 KIN EAPP MNMIP1 TMEM68 ABO TRMT13 QSOX1 RDH13 PDPN ARL13B TADA1 CD46 CAPN8 SRP14 ZNF653 SPINT2 RAD51D NEIL1 TLR6 BZW2 KATNA1 RGCC TFB1M P3H1 PMVK HTATIP2 CMTM7 REV1 CRKL TLR3 EXOSC7 KDELR1 PEX11G HMGXB3 LARP7 CD4 RPL7L1 KCNK6 WHR1 GTPBP8 SUGT1 EWSR1 ATOX1 STT3B RBMS2 HSD17B7 MED21 ATP2C2 EXOSC1 KIF1C PHF5A COPB2 COMMD9 QDPR ZCCHC24 CALD1 SLC20A1 CSN2 RBP7 CATSPERD TRAPPC13 TBCA LSM6 CNTFR TKT ASAP3 MIGA2 PIGZ HERC6 DIABLO PAOX ZNF654 CAMKK1 IGFBP7 ELF5 DUSP19 KIFBP PDSS1 SLC6A16 MTG1 PAPOLA LRRFIP1 MARCHF2 RAB3D SLC39A11 SNX14 IL33 ANKRD42 BICDL1 PLIN1 NXF1 GRAMD1B SERINC1 TRNAU1AP TXNL4B FAM20A NXPE2 ARFGAP3 PGM2 SLC22A16 RPAP2 RANBP9 WASHC5 HIKESHI POFUT4 ST3GAL3 CPM AASDHPPT HHIPL2 DNTTIP1 NYNRIN HSD17B1 SH2D4A RWDD2B PDAP1 LTBR ARF3 ARF4 LSG1 VPS72 ORC4 EIF3M ZNF394 TTLL3 POLG2 PICALM SPTSSA VPS11 IQCE ENO4 RETREG1 MYL9 HOOK3 ACLY TMTC4 ENOPH1 ANKRD26 SCNN1A UNC93B1 FLNB B3GNT3 GGCX SCN1B NPAS2 RCBTB1 ACADM ZNF77 TTC19 HDDC2 STX10 CDC16 NSD1 SLC30A2 DHTKD1 TMEM39A FBXW8 ARID5A SORBS3 LIMS2 PNPLA7 RNASE4 CINP SYNM PPAT NDUFA6 LMAN2L TOM1L1 TUBGCP3 FDPS ZFAND1 MRPL9 MAP2K2 NOL8 STARD4 MRPL21 SHLD2 SRA1 FUT1 EHD2 ACSS2 LPL CRYZL1 PLEKHG3 CATSPERG EIF2AK4 MIOS WDR33 RAD51C NTAQ1 RUFY3 NUMB CYP27A1 TAGLN2 SH3TC1 CSF2RB ELMOD3 SPTBN2 ANKS1A SLC1A1 PERP MALSU1 TRIM21 AMPD2 PSPC1 PTK7 ZNF839 HS1BP3 RASSF4 NDUFS5 MRPS18A CFAP36 RAB12 SLC39A7 PITPNM1 GPAM TMED2 NHLRC3 RCHY1 MPST IGF2 CEP85 MTSS1 RMND5B CEACAM19 NIPSNAP2 CYP11A1 KANK3 NSUN2 NDUFC2 UFSP2 MMACHC FBXL12 CFAP298 EXT2 PLEKHF1 CD1D RPUSD3 VTI1B NUDT9 RPS9 GPRC5B ZC3H13 BSPRY ERH LUC7L CNKSR1 GNPTG DTNB MTRF1L SPEG RAMP3 CSN1S1 RIOK3 LEPROTL1 PTK2B HAUS4 MTX2 LMBRD2 FGF2 SIRT5 NXPE3 TTC7B UROS CCDC50 SEC11C UCHL5 AURKAIP1 MPC1 ALDH5A1 TMEM248 CCNDBP1 USP4 GRK4 MRPL51 PIN1 RAB18 NIBAN2 ATP13A4 RBAK POLH CHD1L DEXI GARRE1 SPRTN TNPO2 CCDC82 CPLANE2 IARS2 OSTC DCPS IL10RB PYCR3 MTARC2 SLC8B1 SMAP1 TMEM120B ABHD8 PPT2 ALKBH3 HNRNPLL WIPF3 PRKAA2 CD300LG CLMN ECH1 MCFD2 MMAB CABIN1 ASPSCR1 PFKFB2 ASS1 DDX31 DPH7 SELENON AP2A1 TARBP1 LTF ALDH9A1 SRP54 PANK2 CDK20 ZNF532 ANKRD40 SETMAR CIAO2A GRTP1 CCS B4GALT1 CATSPER2 PDCD4 PHYKPL TP53RK ABCB8 CDK13 TNFSF10 HEATR5A SH3GLB2 SIAE ICA1 NMI APIP CNNM3 TEKT3 PHF11 GALNT12 TOLLIP ALKBH1 SEC22B DAP KIF25 ZCCHC17 ZCCHC8 SYNC COG3 YY1 GPRC5C RPH3AL ETV6 DCP2 CA8 XDH XPA ASMTL WDR91 SLC60A1 OSBPL1A LCP2 COPS3 CENATAC CAPSL ATG16L1 CRYBG3 MTFR1L WTAP LPO GRHL2 SLC5A9 TULP2 MTREX IFNAR1 INPP5B RNF130 RBM14 FDFT1 TMEM39B PIGG DTX4 TXN TGFB2 TCN2 ACACA CLN3 ATP6V1G1 FABP3 EPB41L4A IAH1 IL27RA HSPA14 MRPL53 FKBP14 COPA HMGN3 BET1 CD47 NMT1 PAIP2 GNG5 CREB3L1 CWF19L1 ME3 CYP2U1 SEC61A1 MTARC1 CAMKK2 FBXL19 TJP3 MED6 PIGS PCSK7 SMIM19 HBP1 URB2 MTSS2 HAPLN3 NIPAL2 CIDEA ADAMTS10 CSN3 HPSE RCBTB2 IRF2 MRPS5 WDR59 SLC34A2 RRAGD DBP UBA5 CCN5 RBL1 D2HGDH CCNI FKBP1A PTPRM ATP13A1 ACADSB NDUFS6 MGST2 TMA16 CD36 ITGA6 CEP70 PEX6 DHX58 DHRS1 USP47 TRPM4 PALLD ATPAF2 IFNGR2 ARHGAP17 CEP95 EXOSC9 SNX3 PIGT EFHD1 TMEM192 KLHL40 PPP1R14D TTF1 RNF31 QRICH1 CD164 ANKH SNX33 RHBDF1 MYOC RFTN2 TJP2 CHDH ARRDC5 MIMS1 ZMYM5 ERMARD SLC25A46 RETSAT CD9 EIF2AK2 TEX10 STX12 ABHD17C CSK VWF SLC18B1 ICAM3 FCHSD2 DDX11 BLCAP RAB8A LYRM1 AARS2 SLC39A14 VAMP5 NDUFB4 AOC3 PKN1 GGT1 DONSON GRAMD2B FBXW12 AGTRAP PEX3 ZNF621 ACSL1 SARAF PSAT1 CPNE1 PKD2 SIRT3 SON JAM2 BRF1 AAGAB ECHDC3 SNRNP40 NELFA BLVRA NAT1 PSMC6 CCT4 POLR2L INO80C ZNHIT3 GOLGB1 CARD19 ACTR10 PHYHIPL UBALD2 RNF4 TM2D2 RPS6KA4 EPHA2 AJUBA METTL23 BCDIN3D DNAJC12 CNOT11 ZFP82 GPR161 COG5 AK6 OCLN NAF1 CYB561A3 RERG ABCG2 DUSP4 VPS53 RRN3 PGPEP1 PLIN3 FLVCR1 BOD1 INPP1 GK5

Column: supp_066902.118_Supplemental_Table_S1.xlsx-VEP_Results-SYMBOL
Caption: Supplemental Material
Genes (869): CCDC50 PIGT B4GALNT4 TAGLN CEACAM19 EXTL1 MMAB COPS3 NMI FBXL19 KIN PAOX IFNGR2 DSN1 SLC34A2 PLEKHG3 TMEM63B TPCN1 RHBDF1 NUDT9 PDIA3 SLC1A4 TINAGL1 TMEM132A CD9 GPR17 CNTFR RPAP2 PLIN3 JAM2 MRPS18A RDH13 WDR91 PKD2 CSF2RB EVA1B PHF5A ARG2 EIF5B ATP13A1 GPRC5C HTATIP2 TULP2 EXT2 SELENON ICAM5 TJP3 CNKSR1 NAPEPLD TOB2 BLVRA CD151 HOOK3 SEPTIN11 PLPP1 PPP4R3B MCC ICAM1 LCP2 TMEM63A ECSIT HP FDPS IGHMBP2 TST PTK2B C4A SLC25A46 ZNF653 MTFR1L PMVK DXO HERC6 CABYR TBC1D8 ANKRD26 DHTKD1 NIBAN2 KIFBP SLC2A10 TXN SPTBN2 CMTM7 NDUFB9 UBA5 ACTR10 MPST TKFC IL33 APBA3 PERP CDC16 ANKRD37 STYX SMAP1 CATSPERG ERH SNX14 RAB3IP BICDL1 PCDHGB2 ABCB8 MYL9 CA11 GOLGB1 FBXW12 INPP1 GRAMD2B HNRNPAB GPATCH11 PDAP1 BZW2 MNMIP1 HEATR5A CEP290 ADAMTS10 MTCL2 HNRNPLL STARD4 P3H1 ZFAND1 SRA1 NACC1 MTREX SPTSSA CREB3L1 USP31 CIAO2A ZMYM5 ARID5A SQLE CSN1S1 WHR1 MOGS PITPNM1 RABGAP1 SNRNP25 RPL31 P2RX4 CACNA1D PSPC1 PPT2 TPD52L1 DIABLO SIRT5 IL34 FBXW8 ABHD8 PFKFB2 TMEM68 POLG2 DPH7 SNRNP40 ALDH5A1 RSPH9 KDELR1 MIOS CRKL RHOF AASDHPPT UBXN11 ZNF621 SMAD1 RBL1 NIPAL2 CD47 CD1D NOL7 COG5 TMEM179B SKIC2 TTF1 TOLLIP ABCG2 COG3 SETMAR FUCA2 SLC22A16 MED21 CCDC33 AARS2 SLC18B1 HSPA14 NCOR1 AGTRAP CD4 RO60 SRP54 LSG1 TARBP1 FBXL12 ZFYVE27 EAPP SLC37A1 KANK3 GTPBP8 MRPS5 IGSF9 MYO7B MED6 COA5 APBB3 NUDT15 NDUFC2 QRICH2 SERINC1 SEC24C ZCCHC24 ATG16L1 APIP GID4 PCMTD1 ADAM17 SHLD2 TMEM223 FECH PIGG RANBP9 PNP UNC50 CDNF SLC44A3 GRHL2 ZDHHC16 CENATAC PTPRM MPC1 TMTC4 PALLD CINP TIGD5 RERG QDPR PEX6 B3GNT3 EFHD1 EXOSC9 CCDC142 ICAM3 RETSAT ANKRD23 HTRA4 RCHY1 CPM UCHL5 CLMN SMDT1 TBC1D9B MAP2K2 NHP2 SCNN1A TSR3 CAPG RPUSD3 UBALD2 IRF9 DDX55 DRC3 ICA1 STX10 RNF149 PYCR3 GGCX PRRT1 RIOK3 IL27 RPS9 CD46 FLVCR1 PHF19 GGT1 OLFM2 CYP11A1 METTL23 CDK20 SH3TC1 FBXO24 CAMKK2 ATP2C2 PRKAA2 PHYHIPL CIDEC HMGXB3 RBAK STX5 EXOSC7 HIGD1A ABO CSN2 MGST2 ARHGAP31 ARF4 SLC1A1 ANKLE1 DDX46 TP53RK MPND COPA ACACA RGCC ZNF622 PAIP2 NIPSNAP2 MED4 PANK2 CTH GMIP CCDC90B RPS25 GRAMD1A PSME2 PGAM1 B4GALT1 GSTM1 UFSP2 ARL13B STX12 CAMKK1 KATNA1 RCBTB2 TADA1 AK6 PIN1 ANKS1A CEP95 OCLN NSD1 IL27RA NXPE3 DDX5 FNDC8 IMPA2 USP47 PPAT CAMLG LUC7L EIF4EBP3 ZFYVE19 SARAF NPHP3 TMEM192 SYNM UNC119 SLC30A2 DNTTIP1 SEC11C PEX11G NCBP2 MARCHF2 AKAP8L LRCH4 GRTP1 SLC5A11 OAZ3 CCNA2 GPR162 RAD51C HMBS DBP RPS6KA4 CCNI RFTN2 CNMD LTF FLNB CCS TMEM248 TNFSF10 MTF1 MTARC1 KIF1C PHF11 MAN2C1 ZNF394 LMBRD2 MOCS1 NTAQ1 MFSD11 TAF9 WDR33 TRAPPC13 TESC RIOX2 ELF5 DDX11 ACLY TBC1D32 ACAT2 SLC39A11 VWF VPS53 VAMP5 YY1 DNAJC12 GRAMD1B CD300LG MTRF1L GART PDSS1 NDUFS5 ETV6 LRRC39 CEP85 TM2D2 PRMT3 VAMP1 PGPEP1 MALSU1 SLC37A4 MFGE8 RRAGD DNAH3 DDA1 ACSS2 EGFL8 IFNAR1 DEXI ATP13A4 OSBPL1A RAB18 MYO19 HMGN3 MTARC2 CNN3 ANKRD39 TXNL4B QSOX1 PLIN1 POLR2L DHRS1 RAB12 MCFD2 PIGS DONSON IL4I1 RPS28 SYNC HSD17B8 NXPE2 NYNRIN RNF181 HNRNPL XDH PCSK7 MRPS22 POFUT4 PTGER1 CEP70 TMA16 TOM1L1 DAAM2 NAT1 HHATL EWSR1 PICALM SLC35E4 ARRDC5 SLC6A16 EIF2AK2 HSD17B1 AKAP8 SH2D4A SCN1B ACADSB FAM20A GARRE1 BAIAP3 SH3GLB2 SIAE RPH3AL LRRC43 SH3BGRL3 FUT1 TTLL12 HBP1 ENOPH1 IMPDH2 HAUS4 LYRM1 TBCA LSM6 ALKBH3 CCNL2 DTNB GPAM CIITA RETREG1 EPB42 GNG5 CWF19L1 PCOLCE PROSER1 BCDIN3D PRKAG3 WFDC3 NDUFB4 CCNDBP1 ERMARD SAMM50 SPTB SH3GL1 GK5 HHIPL2 ZDHHC3 BBS7 AAGAB RAMP3 INO80C MRPL36 ZC3H13 RAB3GAP2 B3GAT2 ASAP3 TCEA3 RNMT PCDHGA5 TFB1M CCDC73 PSMC6 SPRTN MTX2 MYOC NUCB1 NMT1 SEC61A1 SUCO PEX3 GNAT2 PTK7 AP2A1 RING1 NPAS2 HAPLN3 HSD17B7 RNF130 JMJD6 TUBB2B TKT CLN3 NAGA NDUFA7 SEPTIN9 MVK RNASE4 EHD2 SBF1 NEIL1 ME3 RBMS2 EIF2AK4 JRKL PGM2 ATF5 LIMS2 CALD1 NAF1 CSN3 SLC5A9 OTUB1 PPP6R2 PAPOLA RAB8A WIPF3 SORBS3 HPSE CATSPER2 MRPL21 ECH1 CHDH SLC8B1 DAP DUSP19 CHD1L TLR6 CLRN2 BET1 NUMB ARHGAP17 RNF31 SPINT2 DHX38 RMP64 EPB41L4A VDR PRDX1 SPHK2 CAPSL LTBR CAPN8 EXOC8 RBP7 COX11 ENO4 EXOSC1 TMOD4 LARP7 ALG8 GRIN2D ZNF783 TRNAU1AP CPLANE2 RUNDC3B RASSF4 CROCC WTAP SLC25A38 PDPN RBBP4 SLC23A1 SLC39A14 SEC22B CD36 LPL BLCAP NOL8 RAD17 ARFGAP3 GNMT XPA DCAF6 ATPAF2 PLEKHA4 HRC STRBP FKBP14 CSK FCHSD2 PPIL2 AURKAIP1 NDUFA6 PHETA2 IGF2BP3 TMEM62 ZNF532 CYB561A3 NUDT6 HDHD3 RPF1 PSAT1 ALDH9A1 PALM3 TSPAN15 IL10RB ST3GAL4 RAD51D PLEKHF1 MRPL9 MIMS1 RIC8A SON AIP TTC23 AOC3 HIKESHI IRF2 TAGLN2 TMEM205 ASS1 KIF7 CD58 SCRN1 LPO PPP1R14D TMEM39B NCAPD2 KCNK6 GPRC5B ZNHIT3 INPP5B TMED2 NAGLU ZNF654 NXF1 ING5 MTSS1 NOP53 PKN1 TJP2 ADAT2 RAB3D EIF3M AKR1C4 ASIC3 SLC39A7 ECHDC3 IGF2 HDDC2 IAH1 UPF3A CD164 TRIM21 B3GNT4 ALKBH1 CFAP77 ITIH2 CFAP36 MRPL41 GALNT12 NOP9 ANKH TRPM4 CCN5 NT5M ACO2 ZCCHC8 CATSPERD ANG DDX31 ANKRD40 URB2 TGFB2 SGTB BUD31 MRPL34 PRR22 RBM14 NSUN2 RWDD2B RUFY3 CHUK TUBGCP3 TMEM150A TEX10 VPS11 CENPX ARMC10 TRMT13 LEPROTL1 FGF21 RMND5B CABIN1 MPO TMEM138 ORC4 ACSL1 TEKT3 SLC15A3 NHLRC3 BOD1 KLHL40 IQCE REV1 RRN3 PHYKPL CA8 LAMP1 LRRFIP1 COPB2 DCPS GRK4 ASMTL TNFRSF1A FGF2 BSPRY DUS3L FER1L5 MMACHC DEPP1 STX19 PLCD3 FBXW9 DHX58 SNX3 MTSS2 TTC7B RNF44 TMEM109 MIGA2 PDLIM2 APOBR SLC60A1 PDCD4 MACROD1 ZCCHC17 FKBP1A ARMC7 COMMD9 NUP188 SRP14 VPS72 CPNE1 CYP2U1 IARS2 PNPLA7 SIRT3 USP4 CATSPER4 PCDHB6 GGT5 LGALS4 SLC20A1 NR5A1 AGPAT1 STT3B POLH NT5C ARTN UNC93B1 NELFA ABHD17C ELMOD3 TPMT LRRC45 CRYZL1 SRSF2 TSEN34 QRICH1 SPEG FAM13C IGFBP7 D2HGDH FDFT1 ARF1 CNOT11 ACADM SNX33 MTG1 GLRX2 RASIP1 CARD19 THRSP DTX4 HPN ITGA6 CYP27A1 OSTC TCN2 TNPO2 RXRB BRF1 ST3GAL3 PAICS BTBD6 LMAN2L ATP6V1G1 IZUMO1 UROS EPHA2 PIGZ MRPL53 ATOX1 BAZ2A GNPTG MRPL14 PPP1R15A DUSP4 KAT2A TAX1BP1 RAVER1 GFUS NDUFS6 WDR59 RPL7L1 MRPL51 CDK13 CNNM3 NNAT TMEM120B CCDC82 RNF4 SMIM19 CCT4 VAMP8 AJUBA TLR3 WBP1 WASHC5 TSPO TRAPPC4

Column: supp_066902.118_Supplemental_Table_S1.xlsx-VEP_Results-HGNC_ID
Caption: Supplemental Material
Genes (31): PCDHGA5 LRRC43 SPTBN2 IZUMO1 MRPL36 COG5 CROCC DDX11 CRKL SKIC2 ZCCHC24 FBXL19 PCDHB6 MOGS NSD1 B4GALNT4 KIN ZNF654 NIBAN2 USP31 CCDC33 BICDL1 CFAP77 TARBP1 FBXW8 PCDHGB2 PRR22 CATSPER4 DTX4 ZNF783 SLC6A16
